Paper: PMC7721701
Gene lists read by software from the paper's tables and supplementary files (Rummagene). Names were converted to human gene symbols, whatever the organism studied; row order is not kept.

Column: 41598_2020_Article_77138.nxml--Gene_name
Caption: interacting proteins in control and mild KC epithelium are listed in Tables 2 and **3**  β-Catenin Interacting Partners from Mild KC Corneal Epithelium using Co-IP/MS approachSTARD3FAT1COL1A1DNM1LTNCLAMA4CFAP47RIOK2SPAG5POLR3AADAMTS5TNFAIP3ANO6BBIP1CTF1KRT81TTLL9ARCMSCAURKAIP1COL16A1STK11BCAMOSBPELL3
Genes (25): BCAM DNM1L TNFAIP3 LAMA4 POLR3A ANO6 ADAMTS5 CFAP47 STARD3 MSC OSBP CTF1 KRT81 BBIP1 FAT1 ARC TNC COL1A1 RIOK2 SPAG5 TTLL9 COL16A1 ELL3 STK11 AURKAIP1
